Paper: PMC11460102
Gene lists read by software from the paper's tables and supplementary files (Rummagene). Names were converted to human gene symbols, whatever the organism studied; row order is not kept.

Column: 13000_2024_Article_1555.nxml-Table_1-Gene
Genes (5): HRAS, MDM2, GNAS, IGF1R, LRP1B
